Paper: PMC10983874 (part 6 of 7)
Source: Rummagene, which extracts columns of genes from supplementary tables. Genes are given as human symbols even where the study used another organism, and not in the table's order.

Column: media-4.xlsx-Random_Subsets-Set_9
Genes (2279): OLR1 PHYHD1 RINT1 RAB43 POLR1C CYP26B1 SULF2 LRP2BP ATP6V0E2 SH3TC1 DLX6 CMTM6 KIAA1671 STX1A GLI2 ICAM3 LMTK1 RAB6B FPR3 L1CAM MMP24 ATP13A3 GPR35 RNF112 EML5 USP33 CDH12 PPARA RPRML DFFB MAP2 MYO1E KCTD6 KCNK10 SMYD4 NTRK1 PRKCE TAF2 ECD TMED3 COL10A1 SLC15A5 NCS1 PEX7 KCND3 STK11IP MON2 DNAJC2 B4GALT4 CYP26A1 ZFAND2B S100A1 HSPH1 TNRC18 PIP5K1C UBE2B LRRC45 DACT1 DDHD2 PDLIM3 GLI1 OSBPL5 SLC45A3 SGK2 NUB1 SCAF1 SLC2A10 HRAS CREB3L1 DZIP1L HOMER1 CAP2 CPEB2 FSHR VANGL2 PTGR2 TRIM45 SPDYE6 ZNF691 GPAA1 ACTMAP PLCE1 LRIG2 SERPINI1 NINJ1 LZTFL1 PDCD6IP PDZD9 HNRNPA2B1 ATP6V0E1 RAB11A LAMB3 LZTS1 ZNF777 UBA2 CEP57 GNAQ PPP6R2 BCAR3 DDHD1 IFT20 ZNF581 SLC26A8 ARAP2 FICD TSHZ3 WRAP53 DPF2 POGK SYT9 RTN4 TESC PLD1 FZD8 KIF22 DPY19L3 CTNNA2 TNFSF14 KCTD18 PDZRN3 SIRAL2 PSTPIP2 GRIK4 C1QTNF4 FAM131A EYS GPR22 ANXA5 USP20 MAP2K1 EHBP1L1 CHST15 ETNK2 ITGB5 MCAM CACNG3 RTN1 SERTAD4 ESR2 MRTO4 PREP KCNJ11 MCM9 TSNARE1 SOCS5 PPP1R15B TIPE3 S100PBP NTAN1 AKIRIN2 NEBL ARHGAP33 SAR1A RAB4B CEP170 GJB6 PHLDA1 WDR12 PCMTD1 ST3GAL4 PALM GSK3A CRISPLD2 DNMT1 ZNF580 EFTUD2 FITM2 NETO1 CDK9 UIMC1 LRRC28 HPCAL1 CHKB ACHE AIDA FHAD1 ARMC2 ANGPTL2 PREX1 RASD1 IFRD1 MAP7 DOC2B CNN2 ILF3 FAM181A NEFM NPHS1 PAX7 RFC2 TIPRL SYNRG NTM FHL3 ETS2 EIF4B SLC15A2 PLXND1 NUDT10 WNK2 NIPAL2 TTC5 MTSS1 IRF7 HNRNPA0 PLEKHA6 SEPHS1 PRC1 TLR8 RNASEH2B SDC2 LRRC14 MGAT3 ACTR1A XPA NEURL1B PON3 ERC1 DNAJC10 PDE4B ZNF704 WDR19 PLCH1 ARHGEF17 CDKN1A NBEA PSME4 ADAT1 MYBBP1A MORN3 EEF1A2 MXRA8 NUP62 ADORA3 VWA5B2 AP2M1 SNRPE LY6H VPS28 RIMS2 CCDC43 GPATCH4 DNAI2 MCM5 GPR61 DHRS3 NT5C CCT7 AEBP2 GPR83 TANC2 LIG1 ROCK2 IRS2 FERMT1 APP AK7 RASSF3 APC2 ULK1 PLCXD3 ZNF320 ZNF589 ZNG1A YBX2 CCDC88C RALGPS2 CAPZA2 C1orf174 ADAM28 SNTG2 ZBED5 CORO7 FAM91A1 ZNF709 TRNP1 USP47 TMEM9B HSPA1A TTC1 WDR77 RYR3 MAPK8IP2 LAMA1 AGBL1 KCP TTC9B ZWILCH HCST ERCC3 PCMTD2 GLB1L3 FSD2 GHDC KCNAB3 NPR2 SGTA DMXL2 ANAPC5 MAPRE3 PKD1 RXRG APTX TMEM86B NCAM2 ABHD2 DPP9 MDC1 FILIP1 AUTS2 PCGF6 ZNF529 CD46 AANAT FXYD6 NQO2 PTPRT PPP1R9A PCDHGA1 TRIM54 GAB3 KIRREL3 CASKIN1 DDX55 CMTM3 TP53RK TRPA1 JTB CLSTN1 ABHD3 ZC3HC1 PLEKHM2 ATAD3C ADAMTS6 BCAN USP42 RTN2 ZBTB48 RSPH6A CHURC1 FAM3C SCRG1 ULK3 TWIST2 MX2 ACTR2 HBQ1 HSPB8 DLGAP4 ZNF671 DIRAS2 MLLT10 GPR176 PHGDH RTKN ADD2 NUF2 APBB2 SERPINE2 FGL1 NEURL2 NMD3 KIF2C ARRDC5 SPTAN1 SNRNP200 BNIP1 CLSTN3 MOCS2 OR2T11 PTGR1 LTAP1 LMO2 AHSA1 CDK6 SLC38A12 OS9 EI24 ASGR1 TAB2 STEAP2 RIBC2 BRD4 RBX1 SLC45A1 CXCL14 USP5 EPCIP SMARCA4 LRRC40 MKRN3 PDGFRL LIN7B LRRC25 TNFRSF10B BZW2 MLXIPL CCND2 MIIP ICAM1 NEK6 ANKRD46 PPARD LPCAT2 PLXNA1 CARD9 CSRNP2 NLRP12 HTRA1 ZNF488 RHOD SEC22C GPR108 DNAH5 TNFAIP3 MYLK FGFR1OP2 ZNF544 SCARB2 DLEC1 MST1R CIC RHCG SYNJ2 KCNK3 KY CYP2J2 MORN5 DYNLRB2 MED1 WAC ACOX2 FNDC4 PRKD3 ETV6 ZNF665 RSPO2 SMARCE1 LGALS4 EFNA5 ZNF326 UBAC2 VSTM2L CALR NFAM1 DRC5 SRSF5 RANBP9 TRIM16 KIF1C GABRB3 PCDHGA7 HAUS8 FBXL7 CASP2 GOLM1 RAC1 NAV3 UTP14A LARP6 PCSK5 PCGF5 PIP4K2A CLK3 DERA PNMA1 ZNF211 SH2D5 LRPAP1 CHMP4A RASL10B PTAR1 RETSAT PMS2 PPM1M ATE1 NME5 ZNF217 SHMT1 ITGB1 MOAP1 ZSCAN18 SYNC TSPAN1 WFDC10B FBXL19 DOCK5 UGT8 SRPK3 ALG14 SPAG7 TMEM219 ZNF423 MEIS3 TTC8 LSM11 LANCL1 TMEM17 FAM114A1 MSL1 HS6ST2 STRADB UBFD1 PACSIN2 SLC4A1AP TCF7L1 KCNH2 MADCAM1 TUFT1 HNRNPUL2 C2CD2 CHKA LCN15 SYDE2 PDE4C PIM1 CD82 ZNF165 SLC17A5 CYP2R1 ABI1 ACER3 NCALD DNAJC6 RHPN2 ZEB1 KCNA5 EIF4EBP1 TTC23 LRRC4C ANAPC11 COL16A1 MOBP PLEKHM1 NRIP3 GLRB ARFGAP2 ASPH TXNDC11 DRC12 MAP2K5 KLHL12 TSSC4 TAP2 PTH1R DBN1 SOX17 HYI DUSP8 PDE10A SACK1F AHI1 TGOLN2 EHMT2 TXLNG KHSRP ERBB2 ZNF609 AIF1L RNF128 GNA13 SAMHD1 MGLL UPK1B LCAT RHBDD2 MGA KNTC1 IP6K3 HUNK BTG1 TTLL11 PTP4A2 C19orf44 ING1 LMAN2 PLAT MAP6D1 WDR6 KCNN2 DNAJB2 SPECC1 BEND6 VEPH1 ENOX2 CHRM5 CLASRP MANEAL DEMA1 CD55 MAPK13 VTI1B DNAJC5 IFT80 BHLHE22 SORCS2 ACTN4 KCTD5 ZSCAN5A SLC4A3 RGL1 EIF2S3 EPB41L1 OSBP2 TMEM196 FAM163B KLHL18 STK24 SLC1A1 NRXN2 SCN1A FAU RNF130 SLC9A8 MLXIP AQP9 ARCN1 C3 HCRT JPH1 ADCY5 AMFR IL16 IL1RAPL1 ASPHD2 CSF1 B4GALNT3 SLC44A2 GTF2I C1R ABCA7 CD300LF TBC1D22A THOC1 QPRT AKTIP CTBP2 CAB39 PTPRO PPID MPRIP SMS LARP1 EPB41L3 SUGT1 UBAC1 CDK7 LRRN3 RAB10 CPLX1 GALNT13 PLIN3 ST6GAL1 GTF2H3 LPCAT1 ZMYM2 SLC6A11 MAP1LC3B2 DRC2 USF2 ARPP19 MAP3K9 ZIC2 PLA2R1 NRCAM TLR1 PPP2R5E CNPY3 IL7 STRAP HOOK1 DBNDD1 ELN FADS3 PSORS1C1 SLC48A1 RS1 ICA1 ABCG8 PCDH20 PRR11 SPDYE1 TAF6 HAAO ATXN1 HDAC11 TMEM106C ANO1 C3orf18 SH3BP5L DUSP14 KLHL3 GPR68 PGP ZNF205 ZDHHC12 CDADC1 TRPV4 PRPF6 IL1RAPL2 ITSN1 EFHB SIRT6 CACNG2 VPS26A GPSM1 IREB2 IDO1 CA10 JMJD1C HFE FOXM1 FES LPIN2 PALM3 INPP5D GCNT2 HSPB3 ATP8B1 PRSS27 FBXL12 RNF175 SUMO1 CCDC85B MLST8 PPL NFATC2 PRDM2 FSIP1 NPAS3 APPBP2 IL6R KCNC2 IFT140 MYCN USP46 SHKBP1 ZSCAN12 TMTC3 POU3F3 INSR STAB1 BMAL1 GRAMD4 KCNMB4 PTPN18 FAM81A SURF6 PDGFA GMNN TMEM51 B4GALNT4 ARHGAP44 DDX42 GRM3 ARF3 NKAIN1 AGAP2 BHLHE41 NEK2 CDH22 MAP3K6 PTPRN2 ABCG5 LRRFIP2 BANK1 NEXN MTDH STK33 POR JAZF1 KANK1 DSG2 TXNIP CCNY ZNF486 SLC38A7 RNF213 NEK3 CD44 GRHL1 SCMH1 TRPM6 FANCA RFC3 CNTN3 RARRES2 KIFAP3 ALKBH3 BEND7 FAM161A PCGF2 SHISA6 GMEB1 DNTTIP1 TIPE1 CADPS2 HPCA TTPA DPH2 PASK RASGRP3 SLK LIMD1 REN USP38 TBC1D1 EIF3I SH3RF2 CLDN14 HEPH RDM1 FEZF2 MPPED1 VPS37C VWA1 ZNF678 PGAM2 POU2F2 MLX EAF2 RIN1 CELA2B MAST1 VASP KRT17 PRICKLE1 HTR2A GLCCI1 ELAVL1 SLCO1C1 TP53BP2 GABBR1 SPATA22 RILPL2 FMN2 PIN1 ASB15 SLC5A2 SESN3 LRRC2 PRKAR1A ANKLE1 BLOC1S2 DOHH HHATL PDZD7 CCNYL1 DDB2 ANAPC1 KLKB1 PLS3 NUP214 TMEM50B HP1BP3 RIMKLB RAB1A DACT3 LENG8 DCTN3 LTA4H TGIF2 NPNT IPO5 C5AR1 NME2 WDR26 GLRX3 S100A14 NIN ANKRD13B GMFB PLEKHA2 PXDN LILRB2 TBL1X PRDM11 SPATA2L SLC45A4 VEGFB TLL1 HEATR3 HMG20B TCFL5 ZNF778 MAP1LC3A STX10 ARIH2 N4BP3 ABL1 ZNF148 TFIP11 CARM1 INPP5J ZBTB7B MSN CEP68 GAL3ST4 SH2D4A DNAJC14 PPWD1 SPINK2 LRIG1 POLL QTGAL RHOG GNG2 FZD4 ATF7IP LRRC8B ZNF564 ZNF467 TGFBR2 ATP6V0A1 PPP2R1B ADAMTS18 CKS2 MC1R ACVR1B BLOC1S3 EPHB2 PRPF40B PTBP2 MANSC1 TMEM107 HEATR4 PRRX1 CDK16 ANKRD27 MTF2 MAK ADAP1 KCNIP4 CKAP2L ZNF143 TRAPPC1 SPATA13 UQCC6 COL9A3 RCBTB2 CHST10 ERP29 FMN1 SLC41A3 IRF5 LRTM1 PRKAG1 CKAP2 SRCIN1 SCG3 FGF20 FAM177B SYT1 GGT7 LPAR1 SRP72 ENGASE PDE1A OGFR FDFT1 PGPEP1 AGTPBP1 IQCK ADAMTS13 UPF1 WIPF2 DERL1 NUTF2 JAGN1 CCT5 SORCS3 TRA2A AKR1E2 BCAS1 SGSM3 RGS10 BRF2 CDH6 GANAB PLXNB1 NAA40 HTATSF1 FAF2 DOCK3 RAB35 AFF3 UNC5B CAND2 AMPH DMRT2 FOXN3 DEF6 OLFML2B SNX33 TOE1 AGGF1 AMH NXF1 PDCD6 CACNA1D BMF SERINC5 SLA SFMBT2 FOXJ2 TMEM42 HOMER2 LRRC55 NDRG1 CYP1B1 TLR10 PCBP2 GZF1 ALDH1A2 RBM26 NAA50 EPHA4 INO80D TMEM26 PODXL GIPC2 MBD4 PLCB3 DISP1 THOP1 EMX1 PMM1 FER1L5 AMOTL2 STK32C ZSCAN30 GOT1 TP53TG5 MKX HHIP VAMP1 HSD11B1L SOCS3 OPRK1 PTK2 IFNAR1 CCDC78 SVOP ATP6V0A4 SPNS2 MAP3K10 STX16 NCOA4 RNH1 PFKM PI4KB CTDSPL STK35 XRCC3 GORASP2 AURKA NTN1 ATP11C HEBP2 ARMC6 CCDC15 CSMD3 TMEM59L SEMA4C KIF24 PCMT1 ZDHHC2 TMEM145 GPLD1 PAK6 PSMD13 PBX1 SOX18 CCNB1 ST7L ARHGEF10L KCNK7 ACBD7 CRTC1 MYPOP ATP1A3 DUSP19 FIGNL1 NF2 EGF RAB6C MED23 REV3L PLA2G15 PIP4K2C LMF2 S100A16 SHC1 TSPAN13 ENG GIPR ZNF324B DCAF16 ITGA7 TARDBP FAR1 CCT3 RAD54B SHC2 ZNF554 PRR5L INPP5A SHANK1 UROS DPH1 AAK1 VEZF1 LCP1 PARVB DGKD NAGLU TPMT LCORL GRK4 STRBP LGI1 NSF SH3YL1 SOBP ZNF200 INA SCN7A POP1 SVOPL LIN37 MCM6 ARPC5 ZNF385B ELOVL1 FBXO34 SOD3 PIGM ZNF48 IKZF4 ZNF707 EPN1 TNFRSF19 OTUD6B ADIPOR2 HRH3 CDHR3 MYO15B GPATCH2 TTC27 PACSIN1 CRMP1 SLC2A14 BOC THAP9 HECW1 VSTM2A GNAS LRFN2 ZGPAT SLC35D2 FBXO6 SEC14L2 STUB1 ANKRD26 FEN1 CCDC136 IGF2BP3 FOXO4 RAB3C PPP1R3A SLC12A7 TTLL12 ASTN2 ZNF695 GNAI1 UNC93B1 ARPC1A UROD DAPK3 DRC11 RAB11FIP1 SUMF2 ARRB2 GSPT1 RGS6 PSMC1 ZDHHC3 DSC2 KBTBD12 COPS7A ASRGL1 HK2 TSSK3 UBE2S EML4 MDM4 CSAD PRAM1 SEMA7A IRF3 DNM1 LHFPL5 RANBP1 FBXW5 AIG1 TMEM44 BLTP3B TMEM132B BEST4 SIK3 CGNL1 FNDC3B PKN2 CKM PLD2 LY75 PROCA1 CHAF1A STAT6 MCTP1 CENPA VAV3 KCNQ2 PIGH CAMK2B PPFIA4 ALK PPM1H AHSG UNC80 UNC13D IL17RD IL12RB1 RIC8A USP11 TRIM32 RSRC2 SLC30A10 CYP19A1 NAV2 MBOAT1 TMBIM4 DNAH11 AKAP12 CEACAM19 LIMK1 ZFYVE1 ATP6V1G2 LINGO1 SNX16 NUFIP2 RUNX1T1 JPH4 DUSP7 LRRC3B TLE4 NUP210L NPY1R CDH23 ENO1 ACSBG1 ACVR1C A2ML1 DHDDS RAB3B NAE1 TDRD5 CARD11 PGM2L1 GABRG3 MAN2A1 KLF11 CPN1 RLF UBASH3B JAG1 PHLPP1 MAPT PTCHD1 RNF13 RBM47 SPOCK2 PPP1R16B SMOC1 ANKRD33B BUD31 SETBP1 FKBP2 PAN3 COL8A1 SOX5 SLC22A3 PCDHB6 EXT1 TBC1D10A ANKRD52 CD40 SCN3B AMZ2 LRIG3 DGCR6L P2RY6 HOMER3 TSC1 ALDH1A3 TOP3B AGAP1 MYL6 PCNP PSMB2 UBQLN4 PABPC1L2B OCM ARL6IP5 RBM5 GNB3 TET3 ZIM2 CHIT1 SETX C22orf31 PRTFDC1 DSCAML1 LRRC8A SSBP4 CATSPERG IL17D GBA1 LPAR6 NSMCE4A HDAC7 FAM131B OTUD1 ABCB4 INPP5E DGKI PPP1R3G UBXN1 ARSG DUSP12 SLC39A14 TMEM125 ACOX1 PTGIS ARHGAP39 GPNMB CCDC157 IL2RA TGM1 CDH24 FIP1L1 ZNF230 LIMCH1 FGF1 SYDE1 NCEH1 RPN1 PARP8 UGCG CLASP2 SGPP1 YIPF5 ABCC10 AVIL SGTB SNX29 INTS5 CDK14 CNTN5 SLC35B4 TNFRSF1B HIF1AN DDX47 NPY5R WSB1 RFX3 ST6GALNAC6 EPHA10 TRPM1 NFKBIE RAB15 ATOX1 TMEM134 MAN1B1 SUSD5 CLIC1 SSH2 BTG3 SLC4A10 NNMT PLEKHH1 SLC12A8 LOXHD1 UBE2QL1 NKAIN3 CRTAC1 METTL1 SDCCAG8 METRN ARHGAP30 GABRB1 SLC12A5 ATP1B3 WDR87 ENSA MAP4K2 LRFN5 GMFG SGSM2 CARHSP1 ROM1 HECW2 ARHGEF37 PCSK6 SHISA9 CHMP7 MMP28 NTSR2 HRH1 FBXL15 PDGFB STON2 SPCS1 TRAF3IP3 HECTD2 LNX1 CHRNE RNF144B B3GAT2 NIPAL3 LSM7 ZNF846 CPNE6 LHX2 CHEK2 FOXG1 TNFRSF6B SMARCB1 CASP5 NFKBID FAM184B TSC22D1 PDXP NPHP3 CX3CL1 ZMAT4 MED20 PLOD1 ITGA3 ORC3 CD300A LNPEP PWWP2B GALM BAG5 RGS7BP SYNCRIP ZNF557 ANKRD45 PTMS PDE3B BRF1 ATP2C2 COL25A1 GMPR2 TIMP3 VSIG10 CYP4Z1 OSBPL9 LHPP LIX1 SCN1B AKR1C1 ZNF500 PATZ1 STK25 HIVEP1 NCF1 ZC3HAV1 JARID2 FOXF2 WIF1 KIAA0513 OLFML2A GULP1 PCLO S1PR3 FAN1 CHST12 PGM2 GOLT1B DNHD1 ACBD5 APOA1 SORBS1 CPSF7 NFIB RAD54L CCDC117 PBX4 CLIP3 RHBDF2 ABCA1 TRPC4 ESR1 NDST4 CPSF2 BCL11A LMO7 RUSC1 NGFR TMED9 ATG9B BRI3BP PNO1 CLEC16A NOP58 CSNK1G1 RAVER2 GLIPR2 FAM117A UNC119 CDK2AP1 SLC6A16 FOLR2 TRIM22 ZNF382 TICAM2 SACS STK36 ABCC5 ANK3 MRC2 TBL3 IQUB CAPN1 STMN2 ZNF232 SIPA1L1 GFOD1 ATXN7L3 RAD9B NHLRC1 TOB2 ESRRA ZNF57 ADAM33 MEGF10 POP4 CMKLR1 FAM107A TMEM67 TGFBR1 GXYLT2 TLE1 ELF4 S100A11 CRIM1 HACL2 SPAG8 MID1 POLDIP3 MND1 MAPK7 RABAC1 ABHD12 ANXA4 AJAP1 SIGIRR EBF4 ACAP3 TSPYL1 LYPD6 TMEM221 APOC2 MSH2 FGFR3 SHOC2 GRB2 KCTD7 ROBO2 LPP GCH1 ARHGEF6 NDE1 LYPD6B TG EID2 MDGA2 REST CD9 SLC41A2 TBX2 GMPR AGPAT3 CDC42BPA HES4 PCSK4 TRIM9 SUSD3 PNPLA6 SEC61A2 TMEM47 CUX2 CYP2E1 TTC13 ERCC1 TXNDC16 OSR1 NTNG2 ENTPD3 ZNF420 FXYD7 POLR2C SLCO2B1 EIF2AK4 TMEM182 GNA15 CDK3 LHFPL4 PRKAA1 LGALS3BP MYO9B HMG20A SH3BP5 ACTN1 C12orf42 RAP2A CYFIP1 TMEM213 KHDRBS1 BAZ1A CHL1 NIPAL1 STX4 ATP6V1C2 KLHDC4 WRNIP1 APC RSAD2 ARHGEF40 NEDD1 SPARCL1 PITPNM1 LGALS9 EEF2K ATL1 MOB2 UBE2A RAD23A SNUPN FOXK1 DNALI1 RFX5 S100A13 KBTBD8 C3orf70 WWP2 CDC37 PARD3B CGRRF1 MATN4 GCNT4 TMCO4 KIF3B RNF212 ST7 RYK FAM120B TSPAN9 RRH DOCK4 INTS1 TTYH1 CCDC28B BIRC2 VOPP1 WDSUB1 GRP DACH1 SPTBN5 NEK7 PHF11 EIF2A KCNMB1 PPP2R2B IAH1 MARK1 THSD1 ADAP2 SLC16A10 TOP6BL ARHGAP1 P2RX7 TRHDE ABCC2 KIF21A ELAVL3 UBE2G2 TMEM9 SPEG MGAT4A MAL POU5F1 MMP14 PITPNA UBOX5 ZNF783 HSD17B14 LHFPL1 LNX2 TRIM29 PPP1R1B LARP7 ZC3H14 SLC38A10 CRELD1 MAD2L1BP HGF CABP4 EXOC7 CACNG1 VPS53 IGFBP5 PPARGC1A NFE2L1 ZNF692 RNF135 LRCH4 DCUN1D1 PTPRA REEP1 RNF214 KCNMA1 ACTR3C RPE ARHGAP20 CIMIP5 CA2 DRC10 TAPBPL PSMG3 TAS2R14 PDIA3 ANKRD39 NFASC CCNDBP1 PLD3 ADAMTS10 CRYM CAPN9 TFAP2C UBE2O TRIM62 PCDHGA10 SPEF2 GABRD ALG9 RALB ARAP3 HDAC3 JMJD6 PTTG1IP SLC7A6 ARHGEF16 RASAL3 ZBTB7C LGR4 AGAP3 APH1A SF1 ZNF623 ENDOU PADI2 GORASP1 TCTN3 SRGN RNF220 CSMD1 TRMT2A CLN8 PSMC4 EPS15L1 DNAJB12 YKT6 RARB KSR1 CSE1L PARP15 NR3C2 FSCN3 CDKL3 NRIP2 IL4I1 USH1C IL18 LRRC27 DCAF12 MRI1 SCAI SLC27A1 RCCD1 IPPK RC3H1 CNOT7 PPP2R5C QKI PHRF1 OXTR GRINA WNK1 XRCC6 POLR3H SLC41A1 UGGT1 PLEKHO1 PCDHA10 AP4M1 EXOSC4 KDM5A TTLL9 ANO3 CHST11 MAF1 FKRP VEGFA POFUT1 LMTK2 GSTM3 GPD1L MYC MPG ADAM12 UCKL1 TMEM120B CASKIN2 APLNR THADA PJA2 KCNS2 SRRM5 SYT10 SYT17 MKNK1 IL1B EIF3B TCHP KLHL1 ANTXR1 EGLN2 RHBDD3 DNAJC12 TRIM36 NDP ACTR6 AP2B1 IGSF9B PAQR6 PCDHGB4 CRTAP FMNL3 SERPINF1 BOD1 CDH13 WWC1 ARHGAP25 ARK2C CYTH1 ATP6V1H TOM1L1 RANBP10 RWDD1 ARRB1 WDR37 LMO4 RERE XAB2 ZCCHC2 PIK3AP1 GTF2F2 COPS7B SETD7 FABP7 AP2A2 SLFN5 ORAI1 WNT2B SYT13 STEAP1 RNF4 ALG1 GSTO2 USP35 SERTAD2 RAB9A PRSS48 NMI NCAPD3 SEMA4B IFT54 TP53INP1 TEKT5 SERPINF2 MAP6 DNAJC1 PPP4C CA7 NLRC5 KLHL2 EDEM3 TBKBP1 ELF2 NFATC4 PXT1 GGA2 SHANK2 PLEK HAUS3 NRSN1 LMBRD1 SAMD10 GBP7 VPS13A FOXO1 WNT3 CCDC149 LRSAM1 TRIM8 DRD2 ANKDD1A GGA1 MFAP3 SORBS3 SENP6 FBXO21 MXI1 ARFIP2 RASSF2 FEM1B TARBP1 NEGR1 MYBL1 ADAMTS5 RAB33A GPR37 TRAF7 TRIM46 GSTO1 MAP3K8 KIAA1549 TMEM203 IFNGR2 KCNK12 CDKL5 DEAF1 CARNS1 GRIN2B PIGF PPRC1 ALG13 CDK20 C5orf34 HERPUD1 CNNM1 ELAVL2 PACS2 ABLIM1 REDIC1 TEX101 PAFAH1B3 HMBS CENPK FAM151A PLA2G4A GADD45B SNX5 DPH3 CYP46A1 DENND4A TRPS1 NAA15 PXDNL HPS5 ASTN1 CCNL2 HMOX2 SMC6 RXRB DNAJB13 TNRC6A TRIM21 RNF180 GIPC1 PLK2 TMEM181 CTCF TMIGD2 ENO2 ZNF133 GRM1 FNBP1L NAPEPLD COLEC11 SLC38A2 BEND5 RBM38 NLK PCYOX1L RNF40 RASL12 CCNC C1D ARRDC1 TRAPPC6B POP5 LSM6 VLDLR IRS1 PDE1C SFTPD MKRN1 UBXN2B ZIC5 CCNI PIWIL1 SUGP2 SOX13 PRPF38B PEX14 MSL2 ZC3H4 PARVG JKAMP SORD HRK CAPS RND2 FBXW7 ZBTB11 CHN1 COPZ1 ANKRD11 GPR156 CD163L1 TNNT2 UCK2 PEAK1 BAMBI RP1 PNCK CBLN4 RABGGTA SP2 ACOX3 SRXN1 NHSL1 IL17RA CMYA5 POFUT2 ZFYVE19 EPB41 CATSPERB TFCP2L1 ATP2A3 LMNA SNTG1 LIMA1 PPP1R13B NDRG4 NEDD9 GNG3 ATF3 TNFRSF18 ATRNL1 SYT6 SIDT2 TRIM44 KDM4D FYCO1 REXO4 NFKBIB C19orf47 RSBN1 ZNF652 LIPE MT1G PTDSS2 PLA2G6 ITGB8 SLAIN1 PRNP HMGCR NBL1 SLC7A11 ZNF283 PPP2CA RNF111 CEP97 PEX5 PIK3CD FLOT2 PRKCZ BARX2 CAMK4 AP1AR TULP2 CAMKK2 UNC5A CCT8 CLIP1 RNF44 MTRR AKT3 HSPBP1 BCORL1 ZNF215 E2F3 CD37 TLK2 MTMR12 GPATCH8 GPR26 SYT5 APPL2 CDC14B CCBE1 PEX26 PPP1CB MTMR3 SNAP23 LRRC41 DBNDD2 ESYT3 RPUSD2 TMIE HNRNPU TFCP2 SSTR2 CHD4 GALNT3 TAC4 SOX21 RAP2B ZNF619 CD58 PTCH1 CHST8 RBP1 CIDEA KCNH4 TMEM229B SLC9A5 PDIA2 MNAT1 NBPF10 CAV1 SF3A3 SPSB3 EXT2 COBL TPX2 COL24A1 CC2D1A MFSD6 PLSCR2 MMP21 CIMAP1B KDELR1 PIP5K1A RASSF4 GFPT2 TSC2 CNN3 DBH RTKN2 BHMT PARP4 STARD10 STARD8 ZNRF3 ZSWIM3 SCCPDH EPHB1 ZNF816 HOOK2 SETD6 ANKRD16 SRR NFIC TANK TNR MAP1S BRCA2 ECE2 IGLON5 LST1 VAX2 PCSK2 SIRAL1 SIAH1 EPB41L4B TRIP13 GSTM4 OTUB1 LRP8 GLT1D1 SPOCK3 ZNG1B RAI2 ITPR2 EIF3J EYA2 SLC7A2 UBE2J1 ATP8A1 DNAJB11 ITPRIPL2 ZNF212 RAP1GAP ADAMTS8 ADAMTS1 TRA2B NUDT14 SETDB1 KLHL10 PLCD1 FGF11 PPP5C CCDC28A ZFHX3 NOX5 C11orf87 MED11 STX11 DSN1 CDK17 C20orf203 REEP5 NSFL1C TUBG2 ATF7 MICAL3 ATF5 ZFP36 PYCARD SOX4 RNPS1 NCAM1 ST6GALNAC5 CHGA ZKSCAN3 AVPI1 TTPAL RALGAPB HRH2 ITGB3 CYTH4 PPIL4 GGNBP2 PLEKHG5 PDCD4 FUT8 WNT7A B3GAT3 BMAL2 LRRC4 CFAP263 MUC1 ADCYAP1 VAMP8 FLVCR2 SNTB2 MOG COMMD5 PKD2L2 CNIH2 IPMK ASCL2 BEGAIN

Column: media-4.xlsx-Random_Subsets-Set_10
Genes (2275): ZBTB7B PANX2 DRG1 C14orf132 ZNF518B LRIG2 HNRNPM ZNF697 PLEKHO2 TTC21A PFDN4 ANKRD13B TAOK1 PLCL1 THAP9 KCTD13 APOL3 SPOCK2 MACF1 THY1 ZNRF1 POLR1E SERTAD2 YAF2 ZNF700 WDR19 USP32 RBM28 BFSP1 PAX2 SLC6A15 GAN RNH1 GJB6 PLD2 TNIK DCTN1 STX6 MBOAT2 FKBP1A BRD10 PCYOX1L RAPGEF1 TEKT5 GPR88 DMXL2 PDIA6 TMEM47 VSTM2A RGS3 PSMD4 AMDHD2 KLC4 C5orf47 SCN1B TMEM183A GPC6 GARNL3 PARVA CYP7B1 CTU2 NINJ1 EIF3L EML2 BRSK1 ANLN HIF3A NEIL1 MRO DYRK3 DDT TBC1D1 UBL7 FBXO9 PRPF39 CALR SEZ6L HNRNPH1 NSF DZIP1L STK4 KDM1B MLXIP PIP5K1B PNMA6A IFNGR2 FPR1 PJA1 ENTPD2 PTN CEP57 PLAGL2 HNRNPC ENOX2 TOPBP1 B4GALNT1 MAPK8IP2 MBOAT7 CYP2E1 CPEB1 THUMPD1 COPS7B ITGB1BP1 DKK3 EPDR1 EID2B PQBP1 COPS8 MAP3K15 GPR17 ARL5A MUC1 LAMB1 PRR4 DYNLL1 ZNF573 GALNT3 SPAG7 MGLL CYB5D1 EFCAB7 SPAG4 NIPAL3 ASPHD2 PRSS55 CELF4 SERPIND1 DPP7 DAPK2 ZDBF2 ZNF541 HSD3B7 UNC93B1 PRR7 GTF2I ESRRB MBOAT1 CBX3 PCSK6 LRRC28 RHOD NAV2 NEDD4L MEGF10 PIGZ DCST2 DEPDC5 RBBP5 SOX4 CDC42EP4 GNL2 POU3F2 CNTFR SLC38A7 DBH CD300LF MLXIPL BBX MYRIP KLHL26 CACNA2D1 FHL3 PLEKHM1 PPM1E LRRC20 TTC8 USP46 S100A11 SLA TBC1D22A KCNH4 CCDC88A PTOV1 MED1 SH3GL2 LCA5 ABCA8 MKKS BZW2 SIPA1 CDCA3 ARHGAP23 TMUB1 NFKBIZ SDCCAG8 ZNF821 ZHX2 ATE1 GAD2 PI4K2A PAQR8 EPSTI1 ZNF30 OSBPL8 C12orf43 USP19 CDH6 ZNF646 EDIL3 SH3RF2 IGSF11 PHACTR3 GRID1 LIX1L CDK6 ARHGAP26 ROR1 VDR FOXM1 PGM2 FSCN3 SHANK1 ZNF205 POLR2J RBM24 PPM1F CARD6 PRPF38B ZDHHC2 RBPMS CCDC3 ZNF121 HTRA1 ATP13A3 EEF2 DFFB ADRA1D NCAPD3 ARHGEF4 GPR108 SSX2IP LRRC27 RNFT2 ITGB4 ERN1 IQGAP1 LUZP1 APBB2 TTLL12 DIAPH1 SUSD4 NDST3 MYO1D TP53RK HIGD1C CELF3 TOE1 MST1R PIGN SLC29A3 LYN PDGFC CPNE8 MPP2 KRT17 ARHGAP15 TSPAN1 SRRM4 CLASP2 CD38 ETV1 POU2F2 SNX32 PPIP5K1 COL4A2 ELMOD3 MAD1L1 PFDN2 TOM1L2 GPATCH1 MLLT11 CNNM3 ITSN1 ACE ATG2B HKDC1 PDGFB GTSE1 RBMXL1 TMEM156 MXD4 CNPY3 FUBP1 FRMD5 FAM135B CD163L1 SYT3 MCAM SMOC2 CERK DDX47 TAC1 ZDHHC5 CATSPERB TTLL1 ANKFY1 DENND5A STX11 ASAP1 IFT56 SLC4A7 PLCG2 TBC1D16 NPAS1 HRH3 VPS4B CPEB2 ASB6 RRP8 GFAP RFX3 CNTN2 PIGF MNT FBXO39 TMEM165 CHGA TRAK1 ASPA INF2 LRRC34 MDGA2 IPCEF1 MYL12A PSMC4 STEAP2 ARHGAP21 LHX6 AIDA SLC17A9 PARP16 RECQL5 ZNF382 FAIM RANBP10 MEN1 ZNF846 PNMA3 KCNJ1 KLHL2 UNC80 YDJC RDX AHSG TRIM5 OVOL2 VWA5B2 RANBP3L CPEB3 FAM3A RS1 P2RX4 CTTNBP2 ZNF135 RINT1 MCFD2 RBM4B IFT140 ITGAM KLHL17 BEST1 MED20 RAB35 RNF187 TPRG1L TIGD1 LPCAT2 SALL2 NT5C1A HIP1R AGAP3 PEBP4 UBE2V2 LOXHD1 SH2B2 IPO5 COL24A1 ZNHIT1 PGCKA1 NMNAT2 PPP1R3C TMEM184B CNN3 CLSPN NAGLU GCLM PTPN22 ANAPC16 KLHL35 LIN54 MID1IP1 GPN3 NGDN MT1A MAD2L2 GSTA4 FXYD5 ACIN1 POGK SLC17A5 GPCPD1 NPAS4 LY6E CMPK1 ARCN1 RASGRF2 PON3 JAKMIP1 TMEM120B SHROOM1 KIF18B SMS ISY1 SCYL1 LIPI APBB1 B3GAT3 FSIP1 SIVA1 RHBDL1 GOLT1B NLRC3 MORF4L1 FOXN3 HTR3B LUC7L2 TBX2 DNAJB11 ANKLE1 GABRD INO80E NFIX SWAP70 BHLHE41 ENSA LMO2 TGIF1 ZIC4 RHOB MAP4K2 FBXO27 PSCA DACT1 TM9SF1 FAT2 ICA1L TDO2 EDC4 COL13A1 LY86 KCNK1 SLC37A3 TRAM2 DTX2 CSMD3 CHST11 CNTN3 MAPK8 PRNP TLE1 ARSJ UBA52 RNF10 SH3TC2 ZSWIM3 PLAT UBA7 STON2 LRP3 SCCPDH CCDC136 JAG1 PDGFRB DHX37 PTGES3 SRRM3 HOOK1 ZNF703 CHST3 CCNDBP1 TTC39C ARID3A SPDEF ARHGEF1 TXNDC11 MAGIX KIF21B PACSIN1 DNASE2 EFCAB5 LRP4 ROGDI MX2 SLFN5 FRMPD2 BICD2 YPEL3 TET3 FCGRT EVI2A SMAP2 FANCM PTK2B TXLNA DHPS USP21 EZH1 RBM6 MARK3 GPC1 ATP6V1C1 GAB3 POLH INPP5D YWHAB TRAPPC1 PPL LTBP4 GALNT10 USE1 ZNF189 AKT2 RNASEH2A KCNS2 FEM1B SMARCC2 PNCK ZFHX2 KIF7 RANBP1 ANAPC5 SEMA6A SUPT3H DNAJC13 DCAF5 ATP10D SNED1 STOX1 SF3A3 CTXN2 MTR CACNA1F CREB3L2 LTBR IQCE SHANK2 SEC61A2 CEP164 PSME3 PPP1CA GRAMD1A XPA SLC39A4 RHOH MTMR6 PAPOLB RCN1 IRF9 TMEM54 LRRC14 KLHL12 TCTN2 EPHA10 TTC29 CYP21A2 NTRK2 AKR7A3 PDIA5 CPM RIC3 CSF3R TSC22D2 IGFN1 RBX1 DGCR2 SHISA6 TMEM38A CARD8 DCAF6 SRSF5 CTNNAL1 BBS10 YIPF5 CREB5 ZNF589 GDF15 FBXO42 PDE6A FAP SVEP1 SMPD3 NFXL1 ZNF513 SULF2 SPI1 ZBTB7C KBTBD8 DYNC1LI2 OPTN FBXL12 LNX2 MORF4L2 GNAO1 ZNF772 TSPAN14 PITPNM1 STUB1 RCN3 STAT4 HAPLN2 EPHA4 LPIN2 NLGN2 GLRB TCTN1 ARL6 RGS6 FAM171A2 SEPHS1 UBE4B GPATCH2 KCNJ4 CLCF1 SLC27A5 C1orf174 CLIC1 ZNF750 CASP7 RAB11FIP1 ZNF777 HS1BP3 ETS2 HNRNPA2B1 PPP1R15B TRPV1 KLHDC4 PARP4 FBXL7 IRS2 PARD3B TMEM171 MED16 MCTS1 BEGAIN TDRD5 IPMK MYH7B EXOC4 RNF111 TOP6BL JMJD4 POGZ STARD8 ZNF230 AGAP2 NADSYN1 THUMPD3 DDX11 RUNX1 LMAN2 BCAR3 UCHL3 ATP2A2 LRRC8B MPP3 MYO9B SORL1 HNRNPH2 ST3GAL1 KCTD17 SEC22A ZFAND2B NXPH1 PASK RNF141 MFSD1 FNIP1 NIPAL2 RABGGTA TECPR1 DNAJC5 MANBAL EIF2B5 CNIH2 ITGB2 RAB4B TGFB1 ITPKB CACNG1 NFATC3 SERPINF2 GPATCH4 PTPRH DAB1 CD9 TOR1B ZFAND5 SUN2 FAN1 ZNF517 KDM4B SCD CYB561D1 CDH13 TBC1D30 PPA1 SKI SLC41A2 PLD1 ARL8A BUB1B MYO18A SSPN IL12A COG5 EXT2 SAMD11 DTX3 B4GALT3 DCLK2 FNBP1 MAP2K2 ATRIP CCDC78 TMEM198 POU6F2 PRKCI VIM CEP350 TSLIG1 ATP9A SLC4A1AP SLC38A10 PDCD2L GALNT11 NLK ZNF692 KCNJ8 C14orf119 BAMBI CDC42SE1 CASKIN1 MSL1 NOS2 CNNM1 DYNC1I2 CLEC12A CINP EBAG9 PDE1B ZNF184 PLEKHB1 AP3S2 PURG FYN RABL2B IL20RA SNRPD2 PTPRA NLGN1 WIF1 USP11 ALDH1A2 COL25A1 SYNGR1 CCDC8 INPP5E ZMYND11 TNFAIP2 RUNDC1 HSPH1 KCNK10 PGP VEZT TAF5L ERI3 NMI YPEL2 CACNA1G CREG2 EYA2 TEX101 IQCK ANO8 C2orf76 OSBPL9 ABI1 PELI1 PTDSS1 WDR77 MAGI2 KRI1 N4BP3 AHDC1 ECD CDC50A LDB3 SENP1 ETS1 MLH3 DIAPH3 DOK7 PHF12 ZNF565 LITAF SYTL2 ICAM5 SPEF2 PREX2 TRIM2 BTBD10 CFB HAX1 FZD8 IER5L NDST2 CERKL CDH9 SPAG8 SLC6A20 ENAH ZFTRAF1 ABTB2 PPWD1 KLHDC8A SPESP1 XKR8 SHD RSPO1 SLA2 SKIC8 LINGO1 ADAMTS7 TRIM22 SESN3 CXCL17 NOVA2 BDNF FSCN1 PLEKHJ1 SASH1 ZNHIT2 ARFRP1 ATP8B4 C1orf54 MAP2K1 KCNK9 KIAA1549 ZNF586 APOL2 PLXNA1 TSPAN10 ZNF311 MTRR MAST3 HES5 GPR3 SBNO1 NHSL1 RNPS1 DAPL1 THAP2 SLC44A3 SEC14L2 SELENBP1 NTSR2 THRA REP15 AP4M1 LRP2BP DDAH1 PHLDB1 HYOU1 SEMA3A ELOVL2 ANAPC1 NRG1 OXGR1 IGF2BP3 CDK20 C2 ZBTB44 COL12A1 SYK GPR157 ATP6V1F POLR3F CASQ1 SPATA13 UMPS BMP4 LAYN DOLPP1 PODXL2 NTN1 RTN2 MAL GAB2 YWHAZ TLR6 LRRC1 FBXO25 IRS1 SMAD1 EEF1B2 SETD3 RELB RGL2 MDM4 WNT6 PUF60 FGF14 RAB40B TPX2 POLD4 ZBTB11 RASSF7 SLC22A23 KLHL18 DCP1A CNIH4 SLC7A7 SPTBN2 TFEB NOC4L GALNT1 RAD54B SNCA IRF2BP2 HYCC1 TLR7 GON4L HRAS MMP14 PPP3R1 CCNY SMYD2 MKX CYP4X1 CD82 CCDC47 LRRC37A DLG3 DNAJB6 DUSP1 ARPP19 MRFAP1L1 EIF3J MT1X NECAB2 C1orf52 NUDT15 BMP1 PFDN5 ZNF564 FAM120B PITPNM2 HHIPL1 MAP3K10 PSMA5 ANKHD1 SCHIP1 MAN1B1 KIFC2 ZNF575 UPK1B MESP2 UBFD1 NPEPPS GRP SLC22A15 ATP6V1B2 RABGAP1 CNTNAP2 PRCP EDNRB CIT CDKN2D ZDHHC8 ATP2B4 TMEM59 CEP57L1 SEC11A UNC5D FAM178B STARD9 ABCC11 RPA1 MEAF6 UCK2 SLC8A1 CYB5D2 GEMIN8 QKI ALG1 PML SH3BP2 KCNS1 SLC48A1 NOX5 EFR3B HGSNAT PCBP3 PSMG1 IMPACT NUDT4 HYDIN CEP15 DDX6 SBF1 MLX GPRC5B EPN1 TCP11 CDK5R1 PPM1B LARP1B TMEM203 STK33 IL4R NECAP2 L3MBTL4 TMEM60 ZNF334 EHBP1 WNT5A PTBP1 ARHGEF2 ACRV1 TP53I13 IGFBP5 TNFSF14 SPATA3 DCX TCTN3 CEBPB APOBEC3G SNAP25 IMP4 GBP7 C9orf85 SP1 BHLHE40 MPZL1 STARD5 SLC15A5 LIN28B KDM5C AGBL1 MID1 PRPF6 OPN4 KLHL36 FARP2 LTBP2 CYP51A1 BBS2 UBE2S SPRY4 DAAM1 PATZ1 TSLIG3C WRAP53 COL4A4 ZKSCAN1 TMEFF2 ZSCAN18 CACNG2 ADCYAP1R1 PRKAA1 EPCIP NOLC1 GPHRA GLTP MPHOSPH9 RLIG1 CCDC25 DNAJC14 ZNF416 FLT1 PAK6 RASL12 CNST KCTD7 RNF207 POM121C TACC2 ARPC5L ENOPH1 BCAP29 NETO2 HMGXB3 SDR9C7 EMB SLC31A2 PI4K2B PHYHIP WWC3 UPF1 MUC4 TMBIM6 ARHGDIA STK32A MKNK2 NLRC5 KCNK6 CNP SLC12A4 DPF2 ARAP1 MOGAT1 UNK CSK ARPC5 TTLL7 HS6ST3 UROD CES3 PLSCR2 USP43 ABHD2 SMG1 RPUSD2 STAB1 TLR1 ADIPOR2 NXN NUP93 HAUS8 TRIB1 BEND5 BLOC1S2 ZNF467 TXLNG IFNAR2 EEF1D AHCYL2 NEURL2 MEIS3 TMEM9 TXN STON1 IGFBP4 FAM194C SLC39A14 LUZP2 PRKG1 FAM107B PYCARD AP2B1 TCEA2 CAPZA2 LCAT SNX29 MPPED1 FGL2 MEPCE HIF1AN MGAT5B LDB2 TMC2 OSGIN1 MMP28 MYBL1 TMEM144 ZNF148 MPPED2 CCDC40 IL12RB2 TBL3 ACVR1C SEC14L5 CEP192 SDC2 SLC9A1 CHML SLC33A2 NSUN5 EIF2S3 CAMLG ELF2 HAPLN4 RPTOR TSC1 RBFOX3 SAT2 TJP1 RANBP2 CASP2 DNAJB14 NCBP2 TBCK GNG3 PGM2L1 BUD31 CDHR3 AHR THOP1 SRPK3 ZSCAN30 SP3 TICAM1 VPS35 MADD TJAP1 SLC5A11 MND1 DIDO1 SLCO1C1 LILRB3 TAC3 TNFRSF1B B3GNT2 CHST6 PEX5L FLT3 PHPT1 GATAD1 KCNH6 AEBP1 TNFRSF13C VMA21 FIP1L1 EXOSC9 WDR86 CAB39 LIMD2 MTMR12 TPD52L1 TOP3B AGRN DNAJC27 SLTM ITGAL LENG8 C1orf74 OGFRL1 FBXO22 CADM4 SLC44A5 MAP7 TCHP TRPM4 TAF4B TRIM29 VIPR1 GYS1 EHMT2 UBAP2L NOX4 TPM1 APOE BAZ1B NCOR2 CACNB2 MAP3K6 RHCG PNKP SCRIB BANK1 MEGF11 MAP1S NEUROD2 CPXM1 CTDSPL MDP1 ANXA9 SPATA6 PDGFRA REEP5 NHLRC1 TMEM100 ST6GAL2 IL12RB1 LIMA1 FOLH1 PLB1 CSTB CIDEA EAF2 TMEM231 MKRN1 TYW1 RASGRP3 CSGALNACT1 PSMF1 BCL7A NOS1 RIN1 RIN3 SRSF2 PPP1R3G NTM STMN2 MYL3 RBFOX1 DNAJB9 RTF1 SLC2A6 RSAD2 TYK2 SCLY C5orf34 DOCK5 MYO1F PLXND1 FAS SLC6A7 SECISBP2L TMEM81 FMN2 GUCY1A2 PHLDA3 KIAA1755 PNOC CLIP3 SYN2 DNM2 PEX10 DUSP19 FRMD6 SDAD1 PPARD CDCA7L CTDSP1 ZRSR2 PTK7 EMID1 HS3ST5 KIRREL2 RPN2 FXYD7 BEND7 BNC2 TRPV3 TRAF3 STAU2 TNFAIP8 STAM2 RNF4 EIF4A1 GAMT NCOR1 NUP160 SGK3 EBI3 GNA13 THOC5 TGFBR3 HSD17B14 PSME2 UNC5C SPDYE1 PRR5L GFRA2 KCNJ2 LSAMP FAM184B CNTNAP5 HCK CALHM1 ATP10A BTBD2 HSD17B6 PEX2 RALY RHBDD3 JPH1 LMF1 ENO3 MAGEF1 KCNN1 CTSH CCL28 CTSC VWA1 SYT17 TMEM9B DRAM2 CORO2A ACTR1A GALNT8 USP54 OR2T11 S100A16 TM7SF2 OTUD5 IZUMO1 AP3M2 PHC2 RGS8 PPP2R2D ZNF473 POLR3B CNPY2 ZNF687 SLC4A3 OAF CDK5R2 DCAF15 TCF7L1 CDC14A ZCCHC10 CORO2B GOPC FBRSL1 PLEK IL18 FSAF1 NUP62 RREB1 TXNDC16 HNRNPA1 SH3RF1 NAPB C17orf75 CCND1 CIAO1 ATP1A1 CES4A RNF20 ZNF500 CFAP263 RAB5A TMEM86B PALM3 YY1 CNNM2 ALPL EGF CDH22 ERRFI1 ETNK1 CELA2A BCL11A A4GALT PRRT2 EFHD2 RWDD1 ETNK2 FOXG1 DPYSL4 SCN2A MATN4 SLC24A2 SIGLEC1 EMILIN1 P2RY6 NCAM2 B9D1 CHST8 SLC16A8 BRCA2 MAP3K1 RBM33 CLDN5 AP2S1 CA10 ELOVL1 ARF6 IFT52 C2CD2 UPP2 TMEM232 SEMA3D COL21A1 CHD3 P4HA1 ADIPOR1 MTUS2 MPP7 SAMD8 SLC35A2 HES4 HNF4G EFCAB6 CRYL1 GRIA2 ADAMTS4 MAP2K4 TFR2 ROM1 DBP SRA1 SLC6A8 FBLN2 HMGCLL1 TCP11L2 PPIL6 HTT ELK3 LTA4H QRFPR HECW2 SEMA7A GADD45B ATL1 HSF2BP KAT2B ACOT12 HDAC1 MDC1 IFT54 ATIC ELOVL4 LANCL1 RGL1 GIT1 GREM1 CACNA1I SIK2 LONRF2 RASSF5 NEDD8 MAN1C1 TMCO6 TNKS ENTREP2 MBP PRR19 GSTM3 PRR16 VEGFB GPM6A SOCS3 BMP8A SON GPR153 DUOXA1 ADAP2 MNAT1 JAK3 ATP2B2 AXL CBX1 NKIRAS1 ARHGAP31 EPS8 PRKCG RAB33A ST3GAL3 USP47 FOXC1 CRNKL1 NAA40 MAPT SULT4A1 CRHBP ZNF835 OSGEP CEP152 PPP1R9B PELI3 KCNAB3 TUBA1A LGI2 NELL2 MXRA8 TAB2 MYO3B TMC8 RARRES2 LIN7C CCDC88B E2F6 HMOX2 RAD54L FAM89B GIPR GLMN DPT MAN1A2 YPEL4 RIGI ZNF831 PCDH15 DIRAS1 UBE2G2 PIK3R6 SUFU POLR3K LHFPL1 STRADA ALDH3B1 ANKRD18A DMKN TCIRG1 APPL2 ROBO3 VEPH1 DALRD3 CLIC4 PPP2R2B GLB1L2 CHST5 PHLPP1 ANGEL1 POU3F3 PLCB4 RANBP6 GFPT1 ARMC7 TMEM91 AP2A2 REXO4 NASP OPRM1 SF1 SRCAP ATP11A IGSF9B ZNF175 GNAI3 ATP6V1G2 FBXO6 GABRA2 SS18L2 SYPL2 HPN TAF13 PCYOX1 PIGU DHX16 UGGT2 RRP7A FGFR1OP2 LRRC40 SOHLH1 FAM149B1 OCM TMEM196 GLIS3 AP3D1 WDSUB1 NRCAM TANK ID1 DERL1 RNF222 RAB11B ACOT1 ARL3 LUC7L3 FGF2 DPH3 PGAM2 DIO2 RANBP9 LFNG TMEM218 STK25 ASB2 TRANK1 TAGLN NME7 STX18 ABCA2 CETN3 COBL BBOX1 PCSK2 MSL2 CSE1L STXBP1 PEX14 C1orf56 EPHB1 SLC8A2 SCN11A RAPGEFL1 DET1 NOL3 ARL5C MTAP FZD7 OTUB2 KLHL24 PACSIN2 SKP1 PLA2G6 SLC16A14 AUP1 WNT2 SLC43A1 NUMBL FRK USH1C DNAJC12 IFITM2 RAI2 PCDHA10 GPR82 GOT1 NOXA1 KCNMA1 LRP10 ZDHHC9 RHCE KDM2B WDR88 TGFB3 LLGL1 FJX1 FPR3 DGKB HSPA1B SCN1A EPHA6 NMD3 CACNA2D3 PYY GPATCH8 HNRNPA0 MAPK12 DENND2A IQSEC3 UBAC1 PPP3CB ATG16L2 WWOX METTL6 CEP70 NAGPA WSB1 CHST7 ZNF704 MYH10 DICER1 OR2AG2 SLC9A2 PPP1R11 BNIPL GNG4 EDF1 PLEKHA5 CD99L2 CA9 BMAL2 NHS ZNF233 MYO5C KCNQ5 ARHGEF40 CCT4 LAMA1 PSMD12 HEY2 SLC7A11 CRY2 GPR84 NIP7 ZNF76 PCDHGA1 TECPR2 FGF20 CDK18 USP6NL HBQ1 NTRK1 TTPA CARD14 PLP1 SLC9A8 HDAC10 SPATA7 AGAP1 ZBBX NEBL ACBD4 PRRT4 WLS SPINT1 GABRR2 ANKMY2 POLR2F TBCB RNF150 TOB2 MCM6 SLC37A4 ATAD3C LPGAT1 SDF4 DHRS4L2 LDHAL6A PHLDB2 BIRC2 ZNF655 SNCAIP RAB19 EEIG2 PCF11 ITGA5 PPP5C RDH12 MRFAP1 BAP1 PIK3C2B SBNO2 CDC6 PLEKHA4 ULK3 PDCD5 SAA2 SPOCK1 NCOA4 SPIN3 LRFN3 QPRT PLXNA2 MITF SCARA3 PLEKHA1 HSP90AB1 TMEM41B CDH7 PAQR9 PARP12 RRP1 SVOP BTBD19 SPMIP4 BTG3 RECK PAAF1 BBS7 PRR3 EDEM3 ZNF232 EFHC2 PTGS1 ZNF285 SLC14A2 SLC17A6 CACNA2D4 FTL PPP1R12C PPP2R5E DYM EXOSC4 LRP2 C6orf141 MSH4 SACS SPTBN4 LRCH3 ZNF471 TMEM43 SETD1B SPECC1 IL1RAPL1 SNRPE TGFBR1 PARP15 TG GTF3A RFX2 POP1 PES1 DUSP11 TACC1 LRP6 TRPV4 WDR74 CLN5 ATP2B3 TSPYL1 TMUB2 BRD9 TRIL GDF11 EGR3 SLFN12 CRMP1 RYR1 GCLC SCRT1 AMOTL2 PLD4 DDX42 SLC7A2 LPL ZNF621 RALGDS KIRREL3 PRKD3 PARD6A RPGRIP1 CD81 FAM91A1 LARP6 NIPA1 PLEKHM3 C1GALT1 ZNF2 ESYT1 LUC7L ITPRIP SMYD5 NUDT18 C8orf58 PLIN4 PSMD10 STK3 VOPP1 MYO7A RIC8A HHATL NCAPG2 LY6H CDR2 AUTS2 FIBP PTDSS2 CDH2 CH25H C1S VPS37B SCN3B SLC6A11 GALNTL5 TUBB2A THAP8 CLOCK FREM2 ARSF OGFR SORBS3 RGS10 DTWD1 TSEN15 ENDOU TNFRSF25 CXXC5 TBCE KLHDC9 FRMD3 DOC2A BTD USP49 PKP4 NEDD1 RBM5 LLGL2 SLC26A8 DGKZ IFI16 USP5 ACHE POLD1 KIFAP3 RAB13 EXOSC3 TAF15 RUNDC3B SIGMAR1 ECE2 SREBF2 CREB3L1 MAP1B NELL1 CHRD TBC1D2 RNASEH2B PHF21A RAB9B PPP1R3E NFE2L1 ARL11 LGI1 PEX39 CGREF1 RASD2 CAMK4 APOC2 DNAH11 CANX ZNF789 ZIC5 LRRC4B NEFH RBBP4 RASL10A SCN9A AVPI1 CLEC2D SMARCD2 TTC23 ZNF410 BLVRB GOLGB1 POU2AF1 WIPF1 ARK2C VAMP8 NUCB2 TMEM129 RNF44 AMPD3 RRH ABCF3 IL15RA JAZF1 PFKM PPIL4 XYLT2 NPEPL1 RFX5 ERLIN1 DNAL1 TRAPPC2L INPP5J MTDH HOPX PM20D2 TMEM161B DLG2 GLP2R ZNF165 SLC12A5 NPY5R CMTM6 ARHGAP28 FKBP4 ZBTB8A CLXN VCL TRIM56 TAPBPL ERC1 PCP4L1 IPPK ZNF211 RALBP1 HYI ATP6V1C2 THOC7 MZT2B LRRC45 ADAM33 ZNF592 CPNE7 CAMKK2 SMYD4 ATF7IP2 STX10 NUFIP2 HDDC3 HDDC2 FBXL20 BAG5 MVP PAIP2B ARHGAP29 NFX1 RASGEF1A VPS54 KRAS LEFTY1 SPACDR GAS2L2 CSPG5 HPCA MBD3 INO80C ZNF786 PSTPIP2 PDYN GABBR1 SNX10 ANXA6 ZNF207 VRK2 KCNK3 GPC4 DDX50 EMX1 IFFO1 CPSF4L IRAK1BP1 VPS29 CLTA MAT2A GTF3C5 SMAGP PLK2 ADAMTS10 RNF144B CEP68 AGER CYFIP1 CNR1 RIPK3 LRRC56 SMARCD3 COMMD5 MCM5 WDR37 PAQR6 KCNQ4 CABLES1 SNX3 SNRPD1 MAP3K9 CCDC134 NPFFR1 KLF13 FHAD1 FBXO36 RSPH9 IRAK1 SSBP4 HES1 CUL7 YWHAG WDR47 S1PR3 TC2N CACNA1D CHD7 CD300A RFNG MOCS2 CYP2C8 SLC26A4 ANO1 FES KCND3 ZBP1 RFPL2 SRD5A1 METRN PRDM6 TIPE2 RHBDD1 SETD4 HRH1 CERCAM QPCTL DNHD1 GPR183 PHLDA1 TUSC3 DDB1 TIGD5 POLR2C ZFP91 TRIM35 GABRA1 RASGRP1 UHRF2 CSNK1A1 CIMIP5 PDLIM4 NSMCE2 CABP4 SNRNP35 AS3MT POU3F4 SLIT3 NINJ2 VPS37A PXK DCLK3 PACRG KCNA1 OTOA CARD9 PALLD MYD88 ATP6V0E2 GRIN2A NME1 STAU1 RBM47 PLEKHG2 ITPKA ZNF623 PSEN2 SPOCK3 SGMS1 SORD SHROOM4 TFAP2C XYLB SPTB IQCH FBXO3 KLC2 DNM1 MYO16 NKAIN3 MFNG AMH P2RY1 PDE4B CPB2 SEC31A VPS53 UBE2QL1 MESP1 ATP6V0A1 SRM TSEN34 SYTL3 XAB2 SLC12A8 MARVELD1 CDK10 TMEM219 HSF4 CDK19 USP28 ORMDL3 EXT1 CMIP LARP7 PPP2R2A AOX1 MORN5 SMARCA4 CARM1 GCNT2 SLC38A1 CDKN2A BOC ZNF146 B4GALT1 STK17B ITSN2 CX3CL1 AXIN2 LSM5 FMN1 EHD4 APOC4 CCDC142 CA7 ANXA11 SKAP2 ATG5 ELOVL5 MDFI ZBTB46 SLC1A3 AXIN1 ZCWPW1 ITGA3 ATXN7L3 PLXNA4 STIM1 MIDN SERPINE1 ZDHHC20 FLVCR2 RHOG OTUD6B ACTN2 POLL CLSTN3 KIF5C GLG1 RNF25 ACSL4 CASP8AP2 NPAS2 DHX32 SUV39H2 MAX ZFX C19orf38 PIN1 CLEC4A IVNS1ABP SMAD3
